Paper: PMC6547541 (part 14 of 20)
Source: Rummagene, which extracts columns of genes from supplementary tables. Genes are given as human symbols even where the study used another organism, and not in the table's order.

Column: 13059_2019_1713_MOESM2_ESM.xlsx-Betw_UP-Unnamed_11
Caption: regulatory changes that are invisible to current analytical approaches. Thus, we generated healthy and T**2**  MSigDB enrichments for gene sets with altered centrality. (XLSX 14300 kb)
Genes (179): ZFR2, HCN2, PSMD4, CELF6, DAZAP2, DDX54, SERINC1, GBP4, TMC4, MOB4, POLR2E, NKX2-2, GET3, ZFP36L2, MORN4, ASCL1, FBLN7, TNFSF13, CREB3, ATP5F1D, ATP5ME, VWC2L, KCNMA1, HSPA9, HAS3, LTBP1, FBXL15, PAPPA, NR0B1, EZH2, GMNN, TMSB4X, PPP4C, ZNF414, SF3B4, MAPK12, PPP1CA, RGMA, LARP1, NUP93, GEM, URM1, BDKRB1, APBA1, PSMC2, SLIRP, DBP, ELOB, CREB3L1, NME2, C1QL1, SLC7A7, PHF1, TEAD3, CLPP, HK2, RPS14, RPL4, MYG1, HYAL2, TAF9, PSMB5, EGF, PEX14, HNF4G, CELF4, SLC61A1, SERPINE2, SNAI2, MRPL14, PFN1, MYT1, RORB, POU2F3, NANOS1, HAX1, DLL4, CITED4, SSBP3, RPL11, INS, MAPRE3, FZD8, TMEM130, TRIM7, TBL1X, ZNF416, CAND2, CTSH, CELF3, GDF15, BEX1, CDCA7L, APOE, RIPPLY2, RPS21, CALR, AGR2, TSPYL2, NCK2, JAM3, USP2, BAIAP2L2, ARHGAP22, SYT11, ZCCHC18, EAPP, DUSP26, VWA5B2, CPLX1, CCBE1, MTRFR, TIMM13, TRIM6, FOXP2, EIF5A, RHOD, C1QBP, CDK5R2, RUNX1T1, RPL26, HGF, HSF4, SLC2A3, PRKG1, CNGA3, ATP6V0E1, CIB1, MED19, NFASC, EXOSC7, PHB2, C3orf80, EID2B, POMC, AEBP1, DDX19B, CBX2, CAV1, NXPH3, LDB2, EYA2, PIN1, BCL2L14, SNTB1, TSHZ1, F2R, NPAS3, COL1A1, RAB26, TCEAL1, POLR2I, SUSD4, CCNQ, VARS1, SLIT3, TCEAL2, C8A, RPL31, PSME1, PRDM1, TRAPPC5, VEGFB, PCBP3, DDX1, HEY1, RHCG, TCF7, RPS6KA5, SGK3, IRX2, ZNF81, KIF1C, ZNF385A, RPL35, YBX1, CD72, NDUFB11, PHGDH

Column: 13059_2019_1713_MOESM2_ESM.xlsx-Betw_UP-Unnamed_12
Caption: regulatory changes that are invisible to current analytical approaches. Thus, we generated healthy and T**2**  MSigDB enrichments for gene sets with altered centrality. (XLSX 14300 kb)
Genes (174): TEAD3, CREB3L1, HSPA9, DBP, NUP93, RORB, ATP6V0E1, CPLX1, NPAS3, HEY1, GBP4, MOB4, DDX19B, TRAPPC5, TRIM7, PHGDH, MED19, TSHZ1, YBX1, MTRFR, NME2, GEM, RPL35, CDK5R2, CITED4, SYT11, C1QL1, ATP5ME, TRIM6, EID2B, NR0B1, CREB3, RAB26, GET3, CTSH, DLL4, FBXL15, APBA1, RPL26, RHCG, PHB2, JAM3, CIB1, PEX14, USP2, PSMD4, EIF5A, C8A, APOE, C1QBP, POU2F3, CNGA3, GDF15, SLC2A3, PFN1, FBLN7, CELF4, SNAI2, TMC4, MAPK12, MYT1, URM1, SGK3, COL1A1, KIF1C, DUSP26, CALR, RPL11, SLC7A7, KCNMA1, RUNX1T1, MRPL14, NXPH3, EZH2, CBX2, RPL4, DDX1, BAIAP2L2, ZCCHC18, TCF7, SLC61A1, TSPYL2, RGMA, HGF, PPP1CA, ZNF81, VEGFB, ASCL1, HK2, ZFR2, C3orf80, SERPINE2, SLIRP, HCN2, HNF4G, POMC, SF3B4, PSME1, SERINC1, NDUFB11, PSMC2, HSF4, TBL1X, LTBP1, EGF, CCBE1, CELF6, FZD8, FOXP2, RPS6KA5, ZNF385A, PRDM1, ZNF414, CELF3, EXOSC7, CCNQ, MORN4, TMSB4X, TMEM130, POLR2I, HYAL2, PIN1, RIPPLY2, BDKRB1, NANOS1, SNTB1, BEX1, CAV1, CAND2, TCEAL1, ZNF416, ELOB, INS, PCBP3, CDCA7L, ATP5F1D, VARS1, SLIT3, RPL31, RHOD, RPS21, GMNN, NCK2, CLPP, VWA5B2, TCEAL2, LDB2, EAPP, ZFP36L2, LARP1, TIMM13, NFASC, EYA2, CD72, PAPPA, IRX2, HAX1, PRKG1, NKX2-2, POLR2E, DAZAP2, TAF9, RPS14, PPP4C, PHF1, PSMB5, F2R, SUSD4, SSBP3, TNFSF13, VWC2L, HAS3, MAPRE3, DDX54

Column: 13059_2019_1713_MOESM2_ESM.xlsx-Betw_UP-Unnamed_13
Caption: regulatory changes that are invisible to current analytical approaches. Thus, we generated healthy and T**2**  MSigDB enrichments for gene sets with altered centrality. (XLSX 14300 kb)
Genes (167): EZH2, NCK2, PCBP3, CAV1, RGMA, VWA5B2, TAF9, ZFR2, SNAI2, RPL35, VEGFB, GBP4, ATP5ME, EIF5A, PSME1, CITED4, TMEM130, ZNF385A, LTBP1, RHOD, TEAD3, HSPA9, CLPP, PPP4C, NANOS1, KIF1C, DDX19B, MYT1, NXPH3, SLIRP, BDKRB1, INS, CTSH, COL1A1, MOB4, RPL4, SUSD4, HAS3, TSHZ1, PHB2, HCN2, TCEAL1, CBX2, CCNQ, PSMC2, EID2B, IRX2, LARP1, PEX14, RPS21, ELOB, RAB26, CDCA7L, JAM3, POMC, CREB3L1, ZCCHC18, BAIAP2L2, VWC2L, DUSP26, RORB, HEY1, CELF3, HGF, MAPRE3, BCL2L14, NPAS3, SGK3, C1QL1, TRAPPC5, HYAL2, NUP93, SLC2A3, PAPPA, NR0B1, SERINC1, GEM, KCNMA1, CAND2, ZNF416, DDX54, YBX1, NKX2-2, MTRFR, TSPYL2, SF3B4, CNGA3, TIMM13, RHCG, SSBP3, SYT11, PSMB5, VARS1, RPS14, CPLX1, RIPPLY2, RPS6KA5, SERPINE2, MYG1, EXOSC7, EGF, CREB3, USP2, SLIT3, MAPK12, FBXL15, GMNN, HSF4, SLC61A1, CDK5R2, PPP1CA, MRPL14, NME2, HK2, PIN1, EYA2, LDB2, PHF1, CELF4, RPL11, ZNF414, C8A, CALR, ZFP36L2, DDX1, C1QBP, FOXP2, TNFSF13, CELF6, GDF15, PHGDH, POU2F3, ATP6V0E1, PSMD4, ZNF81, NDUFB11, DLL4, SLC7A7, TCEAL2, DAZAP2, POLR2E, SNTB1, ATP5F1D, FBLN7, TRIM7, PRDM1, CIB1, RPL26, DBP, POLR2I, CD72, TMC4, RUNX1T1, PFN1, FZD8, TMSB4X, RPL31, TCF7, CCBE1, TRIM6, F2R, HNF4G, PRKG1, NFASC, TBL1X, URM1, HAX1

Column: 13059_2019_1713_MOESM2_ESM.xlsx-Betw_UP-Unnamed_14
Caption: regulatory changes that are invisible to current analytical approaches. Thus, we generated healthy and T**2**  MSigDB enrichments for gene sets with altered centrality. (XLSX 14300 kb)
Genes (159): VEGFB, SLC2A3, ELOB, PPP4C, CD72, CPLX1, RPL31, TBL1X, SLC61A1, VWC2L, NXPH3, ZFP36L2, CELF6, CELF4, MYT1, RAB26, PRDM1, PEX14, HYAL2, JAM3, DDX54, RPL26, RPS14, ZNF414, SNAI2, MORN4, TCF7, SYT11, MRPL14, HK2, PHGDH, EIF5A, MOB4, FZD8, PFN1, TNFSF13, HGF, EID2B, DLL4, KCNMA1, RPL11, NUP93, KIF1C, TMSB4X, PSMD4, NFASC, DBP, INS, NME2, PHF1, SLC7A7, VWA5B2, FBXL15, TCEAL1, PIN1, PPP1CA, CNGA3, EGF, TRIM7, MAPRE3, TRAPPC5, CALR, RUNX1T1, RORB, TSHZ1, DAZAP2, FBLN7, LDB2, VARS1, SLIT3, USP2, TMC4, BDKRB1, GDF15, CDK5R2, DUSP26, SLIRP, HEY1, CCBE1, NDUFB11, PRKG1, RHCG, HAS3, CAND2, PHB2, RHOD, CBX2, HCN2, POLR2I, MAPK12, URM1, CCNQ, F2R, GEM, PSME1, SERINC1, MED19, SERPINE2, CAV1, TMEM130, EXOSC7, CLPP, MTRFR, SF3B4, CIB1, NPAS3, PAPPA, SSBP3, YBX1, FOXP2, TEAD3, C1QBP, ZCCHC18, NCK2, CITED4, DDX1, SGK3, HAX1, PCBP3, NANOS1, EYA2, IRX2, CREB3L1, ATP5ME, TIMM13, NKX2-2, HSPA9, POLR2E, RPS21, ATP6V0E1, SNTB1, DDX19B, RPL4, LTBP1, HSF4, RGMA, ZNF416, HNF4G, PSMB5, ZNF385A, TRIM6, SUSD4, TAF9, GMNN, CTSH, EZH2, POU2F3, PSMC2, LARP1, ZFR2, C8A, TCEAL2, TSPYL2, NR0B1, COL1A1, RPL35, CREB3, POMC, RPS6KA5

Column: 13059_2019_1713_MOESM2_ESM.xlsx-Betw_UP-Unnamed_15
Caption: regulatory changes that are invisible to current analytical approaches. Thus, we generated healthy and T**2**  MSigDB enrichments for gene sets with altered centrality. (XLSX 14300 kb)
Genes (144): NME2, CNGA3, RPL31, SYT11, HEY1, CDK5R2, SNTB1, NCK2, PHF1, TCF7, MRPL14, TSHZ1, NDUFB11, HNF4G, NR0B1, PCBP3, RPL35, KCNMA1, PEX14, IRX2, ZFP36L2, MORN4, PSMC2, CPLX1, RPL26, HYAL2, TIMM13, MAPK12, FBLN7, DDX19B, KIF1C, EGF, TMSB4X, GMNN, TCEAL2, NUP93, LARP1, RHCG, SERINC1, RPS21, SERPINE2, YBX1, RPL4, CALR, NFASC, SNAI2, CELF6, SUSD4, POMC, LDB2, HCN2, MAPRE3, EIF5A, DDX1, DUSP26, PAPPA, TEAD3, FZD8, CELF4, GEM, ZNF414, TNFSF13, EAPP, PRDM1, ZNF385A, POU2F3, DLL4, CAV1, PSMD4, TRIM6, RIPPLY2, VEGFB, MED19, CELF3, CIB1, DDX54, TAF9, TCEAL1, ELOB, EZH2, NXPH3, CREB3L1, RGMA, F2R, SGK3, SSBP3, TSPYL2, EYA2, RUNX1T1, PSME1, LTBP1, ZNF81, SLIT3, INS, HSF4, HGF, ZFR2, MYT1, FBXL15, SLIRP, VWC2L, HAX1, DBP, CBX2, HK2, PFN1, SLC7A7, TBL1X, USP2, POLR2I, PSMB5, CCNQ, RPS14, PHB2, URM1, ZNF416, RORB, RPS6KA5, PIN1, HAS3, ATP6V0E1, MOB4, GDF15, JAM3, NANOS1, NKX2-2, HSPA9, EXOSC7, PPP4C, FOXP2, COL1A1, PPP1CA, SF3B4, RAB26, CREB3, POLR2E, SLC2A3, VARS1, C1QBP, RHOD, CTSH, CAND2, RPL11, PRKG1

Column: 13059_2019_1713_MOESM2_ESM.xlsx-Betw_UP-Unnamed_16
Caption: regulatory changes that are invisible to current analytical approaches. Thus, we generated healthy and T**2**  MSigDB enrichments for gene sets with altered centrality. (XLSX 14300 kb)
Genes (137): POMC, TNFSF13, ZNF385A, NXPH3, EXOSC7, EYA2, EZH2, RPL11, HNF4G, GEM, CBX2, NME2, RHCG, HSPA9, SERINC1, SLIRP, PRDM1, PEX14, RHOD, PHB2, VARS1, DDX54, TEAD3, CREB3, VWC2L, IRX2, MOB4, FOXP2, EAPP, PRKG1, SLC61A1, YBX1, LTBP1, CCBE1, RPS6KA5, CTSH, TSPYL2, GBP4, SLC2A3, MAPK12, GDF15, MYT1, PSMD4, POLR2E, NANOS1, SLC7A7, URM1, PAPPA, DLL4, SSBP3, PSME1, SNAI2, ZFP36L2, TAF9, TIMM13, MRPL14, HAX1, NR0B1, RORB, SNTB1, CREB3L1, EGF, TRIM6, HAS3, ELOB, PSMC2, TMSB4X, HYAL2, SGK3, NCK2, NKX2-2, TCEAL2, SLIT3, ZFR2, PSMB5, TCEAL1, RPS14, PHF1, PIN1, POU2F3, DDX1, FBLN7, JAM3, DUSP26, NUP93, NDUFB11, SUSD4, VEGFB, CAV1, TMC4, RAB26, SF3B4, DAZAP2, TMEM130, INS, PHGDH, RUNX1T1, CITED4, CPLX1, HCN2, RPL31, COL1A1, KIF1C, RPL26, MAPRE3, RGMA, TSHZ1, GMNN, SYT11, USP2, KCNMA1, HGF, CELF4, TCF7, PPP4C, LDB2, PFN1, HK2, LARP1, CIB1, POLR2I, PPP1CA, CCNQ, FZD8, TBL1X, RPS21, TRIM7, F2R, CLPP, HEY1, SERPINE2, TCF24, DBP, DDX19B, NFASC, RPL4, RPL35

Column: 13059_2019_1713_MOESM2_ESM.xlsx-Betw_UP-Unnamed_17
Caption: regulatory changes that are invisible to current analytical approaches. Thus, we generated healthy and T**2**  MSigDB enrichments for gene sets with altered centrality. (XLSX 14300 kb)
Genes (127): CELF6, NPAS3, DUSP26, URM1, RPL31, TEAD3, MRPL14, NME2, RAB26, HYAL2, HSPA9, HAX1, HK2, TAF9, LTBP1, INS, RPL4, FZD8, NKX2-2, JAM3, SERINC1, HGF, VARS1, MAPK12, TSPYL2, FOXP2, MOB4, SUSD4, CIB1, SGK3, NFASC, SERPINE2, HSF4, SLC7A7, LDB2, TMEM130, NUP93, DBP, PSMC2, IRX2, RPS21, PAPPA, TMSB4X, CREB3, TCEAL1, POLR2I, GMNN, RHCG, SNAI2, KIF1C, NCK2, NR0B1, USP2, PRDM1, GBP4, SSBP3, EYA2, SLIT3, CCBE1, PEX14, ZNF81, PSMD4, HCN2, EIF5A, TBL1X, SNTB1, GDF15, POU2F3, RPL35, PHF1, CREB3L1, TRAPPC5, PSMB5, EAPP, YBX1, RPL11, KCNMA1, F2R, HEY1, RHOD, EGF, SYT11, PFN1, TSHZ1, SLIRP, CCNQ, TRIM6, RPS14, TIMM13, CTSH, PRKG1, CLPP, HNF4G, SLC61A1, MAPRE3, ZNF385A, VEGFB, EZH2, PIN1, RUNX1T1, POMC, RPL26, ELOB, EID2B, RPS6KA5, DDX54, TCF7, DLL4, RORB, NANOS1, TNFSF13, LARP1, GEM, DDX1, ZCCHC18, ZFP36L2, NDUFB11, MYT1, CNGA3, PPP1CA, COL1A1, POLR2E, PHB2, PHGDH, NXPH3, CITED4, PSME1

Column: 13059_2019_1713_MOESM2_ESM.xlsx-Betw_UP-Unnamed_18
Caption: regulatory changes that are invisible to current analytical approaches. Thus, we generated healthy and T**2**  MSigDB enrichments for gene sets with altered centrality. (XLSX 14300 kb)
Genes (115): DLL4, PSMD4, TCEAL1, CIB1, RHOD, JAM3, TAF9, VEGFB, GBP4, SLC7A7, ZFP36L2, NR0B1, LDB2, INS, DUSP26, EAPP, TMEM130, SERPINE2, RPS21, RPS6KA5, HSF4, COL1A1, USP2, KCNMA1, SLIT3, NUP93, NDUFB11, NKX2-2, GEM, POLR2E, FZD8, PRDM1, HSPA9, PHF1, SLIRP, HK2, MYT1, PSMB5, ZNF414, TRIM6, RPL4, HYAL2, PEX14, EYA2, TNFSF13, SUSD4, SGK3, LARP1, SNTB1, RHCG, SLC2A3, TIMM13, FOXP2, PSMC2, HAX1, KIF1C, PSME1, PPP1CA, TMSB4X, DDX54, TRIM7, CPLX1, NANOS1, DDX1, MAPRE3, TSHZ1, PHB2, TBL1X, SSBP3, EGF, RPL31, RPL11, MAPK12, F2R, MRPL14, NCK2, PRKG1, NPAS3, VARS1, RPS14, CELF3, TCEAL2, TCF7, PIN1, HGF, EIF5A, RGMA, ELOB, SYT11, HNF4G, CREB3, PFN1, CREB3L1, RORB, FBLN7, SERINC1, GDF15, PHGDH, CTSH, HEY1, ZNF385A, RUNX1T1, LTBP1, NME2, CCNQ, RPL35, POLR2I, PAPPA, RPL26, SNAI2, TRAPPC5, RAB26, TSPYL2, EZH2, YBX1

Column: 13059_2019_1713_MOESM2_ESM.xlsx-Betw_UP-Unnamed_19
Caption: regulatory changes that are invisible to current analytical approaches. Thus, we generated healthy and T**2**  MSigDB enrichments for gene sets with altered centrality. (XLSX 14300 kb)
Genes (114): RPL4, NDUFB11, RIPPLY2, PFN1, HSF4, RHOD, LARP1, RPS6KA5, SERPINE2, ZFR2, RPL11, SLC61A1, TSPYL2, GDF15, EZH2, TMEM130, ELOB, JAM3, HK2, VWC2L, POU2F3, RPS21, DDX54, PHGDH, ZNF385A, TMSB4X, GBP4, RPL26, HAX1, NR0B1, SLIRP, PPP4C, SLIT3, EGF, YBX1, RPL31, SNAI2, USP2, NPAS3, TAF9, PSMC2, VARS1, HEY1, EYA2, KIF1C, HNF4G, PIN1, MAPRE3, HYAL2, LDB2, INS, PSMB5, TCEAL1, TEAD3, PRDM1, TNFSF13, MRPL14, NUP93, NCK2, EXOSC7, RPS14, EIF5A, SSBP3, MYT1, ZFP36L2, HGF, MOB4, DUSP26, SNTB1, CCNQ, PSMD4, PEX14, TBL1X, PPP1CA, PSME1, TRIM6, POLR2I, URM1, CITED4, LTBP1, IRX2, PAPPA, VEGFB, DLL4, RUNX1T1, PRKG1, PHB2, SLC7A7, FZD8, FOXP2, SLC2A3, RPL35, CREB3L1, TCEAL2, CTSH, SGK3, TCF7, RAB26, HCN2, DDX19B, POLR2E, NFASC, RORB, CELF4, KCNMA1, F2R, CREB3, MAPK12, NANOS1, SYT11, SERINC1, TIMM13, GEM, NKX2-2

Column: 13059_2019_1713_MOESM2_ESM.xlsx-Betw_UP-Unnamed_20
Caption: regulatory changes that are invisible to current analytical approaches. Thus, we generated healthy and T**2**  MSigDB enrichments for gene sets with altered centrality. (XLSX 14300 kb)
Genes (110): PPP1CA, RPS21, PSMC2, ZNF385A, DLL4, FOXP2, LDB2, PRDM1, RGMA, HAS3, TBL1X, TIMM13, HCN2, VEGFB, MORN4, RIPPLY2, SLC2A3, EIF5A, INS, EAPP, PHGDH, LARP1, F2R, DDX1, NDUFB11, RPL35, ZFP36L2, DDX54, SGK3, MAPRE3, NFASC, COL1A1, JAM3, RORB, GDF15, TSPYL2, SNAI2, SLC7A7, USP2, RPS6KA5, NKX2-2, KCNMA1, VARS1, KIF1C, YBX1, SSBP3, RAB26, PSME1, RPL11, ELOB, TAF9, HK2, MYT1, RPL31, VWC2L, DBP, TRIM6, HYAL2, GMNN, PPP4C, RHCG, PAPPA, POLR2E, PFN1, FZD8, SLIRP, HGF, RPS14, HAX1, SLIT3, EGF, POLR2I, RPL4, CTSH, RUNX1T1, GEM, LTBP1, NCK2, TRIM7, TCEAL1, NR0B1, PSMD4, HEY1, RPL26, SERPINE2, PHB2, FBXL15, NUP93, NANOS1, PRKG1, URM1, PIN1, SERINC1, PCBP3, TMSB4X, TRAPPC5, RHOD, TEAD3, NME2, GBP4, MED19, EZH2, ZNF414, SUSD4, TCF7, PSMB5, CIB1, CCNQ, PEX14, MAPK12

Column: 13059_2019_1713_MOESM2_ESM.xlsx-Betw_UP-Unnamed_21
Caption: regulatory changes that are invisible to current analytical approaches. Thus, we generated healthy and T**2**  MSigDB enrichments for gene sets with altered centrality. (XLSX 14300 kb)
Genes (102): F2R, PPP4C, RPL35, VEGFB, RPS21, MRPL14, POLR2I, HSF4, HAX1, IRX2, SNTB1, TRAPPC5, PFN1, PEX14, RUNX1T1, NR0B1, PSME1, TNFSF13, PSMC2, ZNF385A, EAPP, NCK2, ZFP36L2, FOXP2, RORB, SNAI2, SERINC1, NKX2-2, LDB2, INS, SSBP3, MORN4, PRKG1, MAPK12, FZD8, SYT11, SGK3, RPS6KA5, ZFR2, TBL1X, PHGDH, PSMB5, KCNMA1, PHB2, TIMM13, VARS1, TRIM6, YBX1, HK2, GDF15, PRDM1, DLL4, LTBP1, HNF4G, POMC, ZCCHC18, NDUFB11, VWC2L, NPAS3, PAPPA, RPL4, PHF1, RPL31, RAB26, TSPYL2, TEAD3, CREB3, NXPH3, RPL11, SLIRP, EIF5A, RPL26, SLC7A7, RHOD, CITED4, TCF7, NME2, URM1, HSPA9, SUSD4, HGF, TCF24, JAM3, SF3B4, PCBP3, NFASC, PSMD4, CCNQ, USP2, HCN2, TMC4, PIN1, RGMA, NUP93, RPS14, SLC2A3, ELOB, TAF9, HEY1, EZH2, HAS3, HYAL2

Column: 13059_2019_1713_MOESM2_ESM.xlsx-Betw_UP-Unnamed_22
Caption: regulatory changes that are invisible to current analytical approaches. Thus, we generated healthy and T**2**  MSigDB enrichments for gene sets with altered centrality. (XLSX 14300 kb)
Genes (101): RPL4, POMC, ZNF385A, KCNMA1, PIN1, MRPL14, POU2F3, LARP1, MOB4, NDUFB11, RORB, MAPRE3, GEM, NKX2-2, PSMD4, PHF1, HNF4G, SLC2A3, TEAD3, HYAL2, SUSD4, F2R, TMSB4X, RPS14, LTBP1, SF3B4, SLC61A1, PPP1CA, EZH2, TCF7, IRX2, PHGDH, TAF9, SNTB1, TRIM7, LDB2, PAPPA, NPAS3, EGF, HGF, POLR2I, NME2, NANOS1, NFASC, MAPK12, RHCG, HSF4, PHB2, JAM3, PRKG1, PFN1, TIMM13, FOXP2, RPS21, NCK2, SLC7A7, ZCCHC18, CCNQ, KIF1C, SLIT3, PSME1, HSPA9, MYT1, HAX1, TBL1X, USP2, SERPINE2, RPL26, HK2, TCEAL1, DAZAP2, PSMC2, PPP4C, PSMB5, HEY1, SLIRP, RPL31, TRIM6, VEGFB, GDF15, FZD8, HCN2, YBX1, VARS1, NR0B1, INS, PCBP3, TNFSF13, TSHZ1, GMNN, DUSP26, SSBP3, RUNX1T1, RPL35, NUP93, URM1, RPS6KA5, SGK3, SNAI2, RPL11, COL1A1

Column: 13059_2019_1713_MOESM2_ESM.xlsx-Betw_UP-Unnamed_23
Caption: regulatory changes that are invisible to current analytical approaches. Thus, we generated healthy and T**2**  MSigDB enrichments for gene sets with altered centrality. (XLSX 14300 kb)
Genes (87): RHCG, RPL4, RPS6KA5, SERPINE2, EAPP, RPL11, TNFSF13, NUP93, TAF9, PRDM1, RPL31, EZH2, RPL35, ZNF385A, SF3B4, TBL1X, TEAD3, ZFP36L2, PSMD4, SUSD4, KIF1C, PSMC2, TMSB4X, TCEAL1, RPS14, F2R, NFASC, EIF5A, NKX2-2, PFN1, CREB3, MAPK12, KCNMA1, SLC2A3, HAX1, JAM3, HGF, RUNX1T1, POMC, USP2, NANOS1, PPP1CA, FBXL15, PRKG1, POU2F3, NCK2, VEGFB, HCN2, FZD8, RAB26, FOXP2, SGK3, VARS1, SSBP3, MRPL14, SYT11, INS, PHF1, YBX1, ELOB, NR0B1, NDUFB11, DBP, MAPRE3, NME2, RIPPLY2, LARP1, TCF7, PHB2, HEY1, HYAL2, TRIM6, GDF15, PSMB5, PSME1, PEX14, PHGDH, TIMM13, SLC7A7, LDB2, RPS21, PIN1, SLIT3, ZCCHC18, SNTB1, URM1, SNAI2

Column: 13059_2019_1713_MOESM2_ESM.xlsx-Betw_UP-Unnamed_24
Caption: regulatory changes that are invisible to current analytical approaches. Thus, we generated healthy and T**2**  MSigDB enrichments for gene sets with altered centrality. (XLSX 14300 kb)
Genes (82): SYT11, PRKG1, RPL4, PPP4C, PIN1, RPS6KA5, PSMB5, HEY1, DLL4, INS, SLIRP, SUSD4, MRPL14, MYT1, TBL1X, TSHZ1, SERINC1, MAPRE3, RPS14, TMEM130, PSME1, NME2, RPL26, F2R, TCF7, RGMA, ZNF385A, NXPH3, NPAS3, SERPINE2, TNFSF13, YBX1, PFN1, NCK2, JAM3, TCEAL1, LTBP1, GEM, TEAD3, SLC61A1, PSMD4, HAX1, RHOD, RAB26, KIF1C, USP2, CREB3L1, SLC7A7, PHB2, EZH2, GMNN, ZFP36L2, RORB, PHGDH, HSF4, HCN2, VARS1, NR0B1, TMSB4X, RPS21, SNAI2, RUNX1T1, FZD8, NUP93, NDUFB11, PSMC2, RPL35, PRDM1, URM1, HNF4G, TAF9, HYAL2, HGF, VEGFB, TSPYL2, SLIT3, POMC, POU2F3, MAPK12, VWC2L, PHF1, SSBP3

Column: 13059_2019_1713_MOESM2_ESM.xlsx-Betw_UP-Unnamed_25
Caption: regulatory changes that are invisible to current analytical approaches. Thus, we generated healthy and T**2**  MSigDB enrichments for gene sets with altered centrality. (XLSX 14300 kb)
Genes (78): LTBP1, NANOS1, KCNMA1, RPS6KA5, EIF5A, ELOB, PFN1, SNTB1, RPS14, JAM3, GDF15, PRDM1, VWC2L, MAPRE3, RIPPLY2, PHF1, MOB4, PSMC2, CTSH, SNAI2, PSMD4, RPS21, TSHZ1, NKX2-2, HYAL2, CCNQ, TRIM7, USP2, PIN1, NUP93, TRIM6, RPL31, TCF7, NXPH3, RORB, NDUFB11, PEX14, RAB26, TMSB4X, NCK2, HK2, RHCG, VEGFB, PAPPA, RPL4, SF3B4, HEY1, HSF4, SGK3, TSPYL2, TCEAL1, NME2, RUNX1T1, RGMA, TMC4, HSPA9, POMC, TAF9, SYT11, INS, ZFP36L2, ZNF385A, TEAD3, POLR2E, SLIRP, RPL11, IRX2, HGF, PPP1CA, LDB2, NFASC, SLIT3, SERPINE2, KIF1C, PSMB5, PRKG1, PSME1, ZNF414

Column: 13059_2019_1713_MOESM2_ESM.xlsx-Betw_UP-Unnamed_26
Caption: regulatory changes that are invisible to current analytical approaches. Thus, we generated healthy and T**2**  MSigDB enrichments for gene sets with altered centrality. (XLSX 14300 kb)
Genes (71): RPL26, ZFP36L2, INS, RPL35, SSBP3, PSME1, SLIRP, PHF1, RPL31, PEX14, HYAL2, MAPK12, RPS14, RPS6KA5, TMEM130, TMSB4X, TBL1X, NUP93, TCF7, POLR2I, HSF4, KIF1C, USP2, PAPPA, FBXL15, SUSD4, NCK2, SLIT3, SF3B4, VEGFB, SERPINE2, TSPYL2, ELOB, PRDM1, TRIM6, RPS21, RORB, HAX1, RUNX1T1, PRKG1, RIPPLY2, PSMD4, FZD8, NR0B1, HNF4G, MAPRE3, TNFSF13, NKX2-2, HSPA9, SNTB1, EZH2, YBX1, SYT11, PSMC2, RHOD, PHB2, RPL11, LDB2, NME2, SNAI2, SLC2A3, TMC4, TAF9, SLC7A7, SERINC1, DBP, VWA5B2, PFN1, PSMB5, TCEAL1, TCEAL2

Column: 13059_2019_1713_MOESM2_ESM.xlsx-Betw_UP-Unnamed_27
Caption: regulatory changes that are invisible to current analytical approaches. Thus, we generated healthy and T**2**  MSigDB enrichments for gene sets with altered centrality. (XLSX 14300 kb)
Genes (73): FZD8, POMC, RPS14, RORB, ZFP36L2, NANOS1, TAF9, TIMM13, NCK2, LTBP1, PHGDH, POLR2E, RPL26, YBX1, FOXP2, ZNF416, PSME1, DLL4, USP2, PIN1, VWC2L, RAB26, NXPH3, PFN1, SLIRP, TSPYL2, TNFSF13, SUSD4, ZFR2, NR0B1, ELOB, SSBP3, TRIM7, VARS1, SERPINE2, SYT11, SLC7A7, RGMA, RHOD, PEX14, PPP4C, PSMD4, URM1, LARP1, SF3B4, PPP1CA, HSPA9, MAPK12, HYAL2, PHB2, SLIT3, RPL4, HGF, RUNX1T1, SNAI2, RPS21, PRKG1, SGK3, ZCCHC18, TCEAL1, TRAPPC5, TRIM6, PCBP3, HAS3, INS, SLC61A1, RPL11, PSMC2, RPL31, RPS6KA5, TBL1X, NKX2-2, ZNF385A

Column: 13059_2019_1713_MOESM2_ESM.xlsx-Betw_UP-Unnamed_28
Caption: regulatory changes that are invisible to current analytical approaches. Thus, we generated healthy and T**2**  MSigDB enrichments for gene sets with altered centrality. (XLSX 14300 kb)
Genes (60): ZFP36L2, RPS6KA5, TMC4, PFN1, NUP93, PRDM1, FZD8, PSME1, PHB2, SF3B4, RPS14, VWC2L, TRIM6, TCEAL1, VEGFB, HYAL2, ZNF385A, SGK3, NME2, HAX1, PRKG1, NFASC, PSMD4, MAPRE3, POLR2I, KCNMA1, PIN1, GDF15, EAPP, PHF1, SLIT3, RHOD, TNFSF13, MAPK12, RPL31, RPL35, TAF9, RAB26, VARS1, RPL26, INS, SERPINE2, TCF7, NCK2, TIMM13, SNAI2, PEX14, HSF4, MRPL14, NR0B1, NKX2-2, POMC, PSMB5, RORB, SUSD4, RUNX1T1, RGMA, SLIRP, USP2, YBX1

Column: 13059_2019_1713_MOESM2_ESM.xlsx-Betw_UP-Unnamed_29
Caption: regulatory changes that are invisible to current analytical approaches. Thus, we generated healthy and T**2**  MSigDB enrichments for gene sets with altered centrality. (XLSX 14300 kb)
Genes (59): POU2F3, PSMB5, TSPYL2, VEGFB, RPL35, SUSD4, SLC61A1, NR0B1, RPL4, NCK2, RPS21, USP2, YBX1, PEX14, PIN1, RPL31, PHB2, PSMD4, RORB, EGF, HSPA9, SLIT3, HAX1, SYT11, NKX2-2, RUNX1T1, ZFP36L2, POMC, TMEM130, INS, PPP1CA, PRDM1, RHOD, SLC2A3, TAF9, PFN1, POLR2E, TEAD3, TRAPPC5, SERPINE2, SNTB1, RPL11, TBL1X, PSME1, MAPRE3, TCEAL2, HEY1, TCEAL1, PSMC2, RPS6KA5, SNAI2, SSBP3, RAB26, TRIM6, ELOB, ZNF385A, TMSB4X, TRIM7, SLC7A7

Column: 13059_2019_1713_MOESM2_ESM.xlsx-Betw_UP-Unnamed_30
Caption: regulatory changes that are invisible to current analytical approaches. Thus, we generated healthy and T**2**  MSigDB enrichments for gene sets with altered centrality. (XLSX 14300 kb)
Genes (51): SUSD4, SLC7A7, SERPINE2, RPL35, PRDM1, EIF5A, TBL1X, TCF7, PHB2, RORB, VWC2L, SLIRP, HYAL2, RUNX1T1, MOB4, RPL4, PIN1, PEX14, SF3B4, LARP1, PSMB5, POU2F3, NR0B1, PSMD4, SSBP3, TEAD3, PSMC2, HEY1, RPL26, SGK3, NUP93, SERINC1, TRIM6, PPP1CA, TRAPPC5, RPS14, TMSB4X, TCEAL1, PHF1, RPL11, VEGFB, NCK2, SLIT3, ZNF385A, PRKG1, RPS6KA5, NME2, VWA5B2, SNAI2, RHOD, HGF

Column: 13059_2019_1713_MOESM2_ESM.xlsx-Betw_UP-Unnamed_31
Caption: regulatory changes that are invisible to current analytical approaches. Thus, we generated healthy and T**2**  MSigDB enrichments for gene sets with altered centrality. (XLSX 14300 kb)
Genes (46): PPP4C, SGK3, TAF9, TNFSF13, TRIM6, RPL11, PSMD4, RPL26, SLIT3, SF3B4, SSBP3, SERPINE2, RPS14, PHGDH, YBX1, TIMM13, TEAD3, TSPYL2, PSMB5, RUNX1T1, PFN1, NCK2, ZCCHC18, PSME1, PRKG1, KCNMA1, SUSD4, HYAL2, SERINC1, RPS21, HGF, MRPL14, PHF1, RPL31, HSF4, PHB2, POLR2E, SNAI2, PEX14, TCF7, POMC, PSMC2, USP2, F2R, VEGFB, SLIRP

Column: 13059_2019_1713_MOESM2_ESM.xlsx-Betw_UP-Unnamed_32
Caption: regulatory changes that are invisible to current analytical approaches. Thus, we generated healthy and T**2**  MSigDB enrichments for gene sets with altered centrality. (XLSX 14300 kb)
Genes (46): SSBP3, SYT11, KIF1C, TSPYL2, PHB2, POLR2I, PSMD4, YBX1, SERPINE2, PHF1, VARS1, USP2, TRIM6, RUNX1T1, ELOB, PIN1, TCF7, RPL35, POLR2E, SLIRP, SLIT3, RPL31, PSME1, RPL26, SGK3, TMSB4X, VWC2L, PSMB5, POU2F3, TAF9, SNAI2, HNF4G, RGMA, ZNF385A, ZFP36L2, HYAL2, TIMM13, CCNQ, RPS21, SERINC1, MYT1, PSMC2, TBL1X, TNFSF13, VEGFB, INS

Column: 13059_2019_1713_MOESM2_ESM.xlsx-Betw_UP-Unnamed_33
Caption: regulatory changes that are invisible to current analytical approaches. Thus, we generated healthy and T**2**  MSigDB enrichments for gene sets with altered centrality. (XLSX 14300 kb)
Genes (34): VARS1, SSBP3, HSF4, RPS6KA5, TRIM6, TCF7, RAB26, PSMD4, PIN1, TMSB4X, INS, ZFP36L2, TAF9, POLR2I, RPL31, RGMA, PPP1CA, PSME1, FZD8, RPL4, SLIT3, MAPRE3, ZNF385A, NKX2-2, LARP1, ELOB, YBX1, SERPINE2, USP2, PRDM1, RPL35, VEGFB, TNFSF13, PSMC2

Column: 13059_2019_1713_MOESM2_ESM.xlsx-Betw_UP-Unnamed_34
Caption: regulatory changes that are invisible to current analytical approaches. Thus, we generated healthy and T**2**  MSigDB enrichments for gene sets with altered centrality. (XLSX 14300 kb)
Genes (37): RHOD, PRDM1, TSPYL2, PPP1CA, ZNF81, RPS6KA5, ZNF385A, HAS3, TRAPPC5, POU2F3, SLC61A1, PSMD4, TRIM6, PSMB5, VEGFB, SERINC1, RPS14, SNAI2, USP2, SGK3, NCK2, SERPINE2, SSBP3, RPL4, PPP4C, ZFP36L2, RIPPLY2, HYAL2, TBL1X, NXPH3, RORB, SLIT3, LARP1, TMSB4X, PSME1, RPL35, TNFSF13

Column: 13059_2019_1713_MOESM2_ESM.xlsx-Betw_UP-Unnamed_35
Caption: regulatory changes that are invisible to current analytical approaches. Thus, we generated healthy and T**2**  MSigDB enrichments for gene sets with altered centrality. (XLSX 14300 kb)
Genes (30): HAX1, PRDM1, PHB2, RHCG, RPL4, RPS21, USP2, VEGFB, RPL11, SNAI2, MRPL14, TRIM6, SLIT3, TAF9, SSBP3, RORB, RAB26, LDB2, ZNF385A, YBX1, SERPINE2, PSMB5, PSME1, SLC7A7, TNFSF13, PAPPA, RPS14, TRAPPC5, PSMC2, RPS6KA5

Column: 13059_2019_1713_MOESM2_ESM.xlsx-Betw_UP-Unnamed_36
Caption: regulatory changes that are invisible to current analytical approaches. Thus, we generated healthy and T**2**  MSigDB enrichments for gene sets with altered centrality. (XLSX 14300 kb)
Genes (28): VEGFB, SNAI2, RPS14, MED19, VWC2L, SERINC1, MAPRE3, PIN1, TIMM13, VARS1, PSMC2, PSMD4, NANOS1, SUSD4, SERPINE2, TCF7, RGMA, TSPYL2, RIPPLY2, PFN1, TAF9, TRIM6, SLIT3, TBL1X, HEY1, RPL26, ZNF385A, RPS21

Column: 13059_2019_1713_MOESM2_ESM.xlsx-Betw_UP-Unnamed_37
Caption: regulatory changes that are invisible to current analytical approaches. Thus, we generated healthy and T**2**  MSigDB enrichments for gene sets with altered centrality. (XLSX 14300 kb)
Genes (25): TEAD3, ZFP36L2, RPS21, ZNF385A, PSMD4, YBX1, RHOD, PPP1CA, SGK3, PSME1, TNFSF13, ZCCHC18, SNAI2, NDUFB11, RPL31, TAF9, VWC2L, HGF, TSPYL2, PHGDH, RPS6KA5, NCK2, TCF7, RORB, SLIT3

Column: 13059_2019_1713_MOESM2_ESM.xlsx-Betw_UP-Unnamed_38
Caption: regulatory changes that are invisible to current analytical approaches. Thus, we generated healthy and T**2**  MSigDB enrichments for gene sets with altered centrality. (XLSX 14300 kb)
Genes (19): PSMB5, PSME1, RUNX1T1, TNFSF13, SF3B4, SERPINE2, RPS6KA5, SYT11, SNAI2, YBX1, ZNF385A, POU2F3, VEGFB, NKX2-2, RPS14, RORB, TRIM6, RPL35, HSF4

Column: 13059_2019_1713_MOESM2_ESM.xlsx-Betw_UP-Unnamed_39
Caption: regulatory changes that are invisible to current analytical approaches. Thus, we generated healthy and T**2**  MSigDB enrichments for gene sets with altered centrality. (XLSX 14300 kb)
Genes (18): PSMC2, RGMA, NXPH3, PPP1CA, VEGFB, USP2, SNAI2, TIMM13, HYAL2, SUSD4, TAF9, RUNX1T1, ZNF385A, NME2, RPL4, RPS6KA5, SLIRP, SERPINE2

Column: 13059_2019_1713_MOESM2_ESM.xlsx-Betw_UP-Unnamed_40
Caption: regulatory changes that are invisible to current analytical approaches. Thus, we generated healthy and T**2**  MSigDB enrichments for gene sets with altered centrality. (XLSX 14300 kb)
Genes (18): NPAS3, SSBP3, TRIM6, RORB, VWC2L, TAF9, PEX14, PSMD4, SERPINE2, RGMA, INS, ZNF385A, RUNX1T1, TRAPPC5, SNAI2, TMSB4X, VEGFB, RPS14

Column: 13059_2019_1713_MOESM2_ESM.xlsx-Betw_UP-Unnamed_41
Caption: regulatory changes that are invisible to current analytical approaches. Thus, we generated healthy and T**2**  MSigDB enrichments for gene sets with altered centrality. (XLSX 14300 kb)
Genes (15): YBX1, VEGFB, RORB, LARP1, SERPINE2, PSME1, RPS6KA5, ZNF385A, SSBP3, VWC2L, PFN1, RPS21, NR0B1, TCF7, TBL1X

Column: 13059_2019_1713_MOESM2_ESM.xlsx-Betw_UP-Unnamed_42
Caption: regulatory changes that are invisible to current analytical approaches. Thus, we generated healthy and T**2**  MSigDB enrichments for gene sets with altered centrality. (XLSX 14300 kb)
Genes (11): PFN1, TCEAL1, ZFP36L2, LDB2, RPS6KA5, PHF1, PHB2, TIMM13, ZNF385A, SYT11, SLIT3

Column: 13059_2019_1713_MOESM2_ESM.xlsx-Betw_UP-Unnamed_43
Caption: regulatory changes that are invisible to current analytical approaches. Thus, we generated healthy and T**2**  MSigDB enrichments for gene sets with altered centrality. (XLSX 14300 kb)
Genes (9): YBX1, PIN1, SLIT3, SUSD4, TCF7, ZNF385A, POLR2I, MAPRE3, SNAI2

Column: 13059_2019_1713_MOESM2_ESM.xlsx-Betw_UP-Unnamed_44
Caption: regulatory changes that are invisible to current analytical approaches. Thus, we generated healthy and T**2**  MSigDB enrichments for gene sets with altered centrality. (XLSX 14300 kb)
Genes (10): PPP1CA, SSBP3, TNFSF13, POLR2E, SUSD4, NCK2, TRIM6, POMC, TAF9, TCF7

Column: 13059_2019_1713_MOESM2_ESM.xlsx-Betw_UP-Unnamed_45
Caption: regulatory changes that are invisible to current analytical approaches. Thus, we generated healthy and T**2**  MSigDB enrichments for gene sets with altered centrality. (XLSX 14300 kb)
Genes (9): RHCG, NKX2-2, TBL1X, POU2F3, TRIM7, TSPYL2, POLR2I, TNFSF13, SYT11

Column: 13059_2019_1713_MOESM2_ESM.xlsx-Betw_UP-Unnamed_46
Caption: regulatory changes that are invisible to current analytical approaches. Thus, we generated healthy and T**2**  MSigDB enrichments for gene sets with altered centrality. (XLSX 14300 kb)
Genes (8): TRIM6, NME2, USP2, TCEAL1, TAF9, POMC, PRDM1, RORB

Column: 13059_2019_1713_MOESM2_ESM.xlsx-Betw_UP-Unnamed_47
Caption: regulatory changes that are invisible to current analytical approaches. Thus, we generated healthy and T**2**  MSigDB enrichments for gene sets with altered centrality. (XLSX 14300 kb)
Genes (9): POU2F3, TCF7, RPS14, YBX1, TEAD3, VEGFB, TSPYL2, NPAS3, PSMC2

Column: 13059_2019_1713_MOESM2_ESM.xlsx-Betw_UP-Unnamed_48
Caption: regulatory changes that are invisible to current analytical approaches. Thus, we generated healthy and T**2**  MSigDB enrichments for gene sets with altered centrality. (XLSX 14300 kb)
Genes (8): PFN1, ZCCHC18, RGMA, ZNF385A, TNFSF13, PSMC2, TRIM6, SF3B4

Column: 13059_2019_1713_MOESM2_ESM.xlsx-Betw_UP-Unnamed_49
Caption: regulatory changes that are invisible to current analytical approaches. Thus, we generated healthy and T**2**  MSigDB enrichments for gene sets with altered centrality. (XLSX 14300 kb)
Genes (6): RGMA, PHB2, RIPPLY2, USP2, TRIM6, SGK3

Column: 13059_2019_1713_MOESM2_ESM.xlsx-Betw_UP-Unnamed_50
Caption: regulatory changes that are invisible to current analytical approaches. Thus, we generated healthy and T**2**  MSigDB enrichments for gene sets with altered centrality. (XLSX 14300 kb)
Genes (6): RPS14, USP2, TAF9, RORB, PIN1, VEGFB
